Paper: PMC8891298
Source: Rummagene, which extracts columns of genes from supplementary tables. Genes are given as human symbols even where the study used another organism, and not in the table's order.

Column: 41598_2022_7342_MOESM1_ESM.docx-4-Unnamed_0; 41598_2022_7342_MOESM1_ESM.docx-5-Unnamed_0
Caption: and Satun in Thailand sites during Nov. 2020 to Jan. 2021 (Fig. 1, Table **S1**)  Supplementary Information
Genes (7): ACE, HCFC1, IL16, KLHDC2, LIAS, LTA, PLOD1
